Paper: PMC9688665
Source: Rummagene, which extracts columns of genes from supplementary tables. Genes are given as human symbols even where the study used another organism, and not in the table's order.

Column: cancers-14-05674.nxml--Protein_Name
Caption: and found that most membrane proteins we identified were consistent with the published data (**Table 3**)  Targets that have been reported for CAR-T therapy in solid tumorsCLDN6CD276CA9GPC3PDPNALPPANTXR1CLDN18EGFRHER2FOLH1GUCY2CIL13RA2PODXLPSCAPTK7FOLR1MSLNMUC1
Genes (19): ALPP, ANTXR1, CA9, CD276, CLDN18, CLDN6, EGFR, ERBB2, FOLH1, FOLR1, GPC3, GUCY2C, IL13RA2, MSLN, MUC1, PDPN, PODXL, PSCA, PTK7
